Paper: PMC10681288
Source: Rummagene, which extracts columns of genes from supplementary tables. Genes are given as human symbols even where the study used another organism, and not in the table's order.

Column: v1.xml-Table_2-Symbol
Genes (27): ING1, CDK1, CCNB1, HNRNPK, SBDS, UBE2I, TPI1, JAM3, TCEA1, FGF16, FGF7, PURB, TSLP, HNRNPF, PSMA6, RPS6KA3, BCL2, PRDX6, PNP, AREG, DNAJB1, PDXP, TKT, PRKCI, FLRT1, AK1, IL2RG
